Gene lists read by software from the paper's tables and supplementary files (Rummagene). Names were converted to human gene symbols, whatever the organism studied; row order is not kept.

Genes (92): ABL1, ANXA1, ANXA2, BCKDHA, C1R, CALM1, CBL, CD247, CD79A, CDK2, CDK7, CHRND, CRK, CTNNB1, DCX, DDR1, DYRK1A, EFS, EGFR, ENO2, ENPEP, EPB41, EPHA1, EPHA2, EPHA4, EPHA7, EPHB1, EPHB4, EPOR, ERBB2, ERBB4, FABP3, FER, FES, FGFR1, FGFR2, FGFR3, FLT1, FLT4, FRK, INSR, JAK1, JAK2, KDR, KRT6B, KRT8, LAT, LCK, MAPK1, MAPK10, MAPK12, MAPK14, MAPK7, MBP, MET, MST1R, NCF1, NTRK1, NTRK2, PDGFRB, PDHA2, PDPK1, PECAM1, PGR, PIK3R1, PLCG1, PPP2CB, PRPH, PRRX2, PTK2, PTK2B, PTPN11, PXN, RAF1, RASA1, RB1, RBL2, RET, SLC34A1, SLC4A1, STAT1, STAT3, STAT4, STAT5A, STAT6, SYK, TEC, TNNT1, TYRO3, VCL, ZAP70, ZBTB16
Column: JCP-234-2984-s006.xlsx-table_1-Unnamed_5
Caption: Supporting information  Click here for additional data file

Genes (15): CRK, EGFR, FGFR3, JAK1, JAK2, MAPK1, PDPK1, PIK3R1, PLCG1, PPP2CB, PTK2, PTK2B, PTPN11, PXN, RAF1
Column: JCP-234-2984-s006.xlsx-table_7-Unnamed_3
Caption: Supporting information  Click here for additional data file

Paper: PMC6585805
